Paper: PMC10198711
Gene lists read by software from the paper's tables and supplementary files (Rummagene). Names were converted to human gene symbols, whatever the organism studied; row order is not kept.

Column: ijo-62-6-05522.nxml--Protein
Caption: for the detection and treatment of PCa. These implications are summarized and presented in **Table I**  Proteins with altered levels in prostate cancerCD36ACLYACCFASSCDELOVL7ELOVL2ELOVL5SREBP-1SREBP-2FABP4FABP5FABP12FABP3HOXA10CPT1SR-B1LXRACATHSLACSL3PCPIPSSMANXDECR1
Genes (17): CD36, FABP12, ELOVL5, ELOVL7, FABP5, SCD, LIPE, SREBF2, FABP3, ACSL3, ACLY, DECR1, ELOVL2, FABP4, HOXA10, PC, FAS
